Paper: PMC12004787
Source: Rummagene, which extracts columns of genes from supplementary tables. Genes are given as human symbols even where the study used another organism, and not in the table's order.

Column: 13018_2025_5793_MOESM2_ESM.docx-0-Gene
Genes (5): CDKN1A, GAPDH, MAFF, PIM3, VEGFA
